Paper: PMC2632672
Source: Rummagene, which extracts columns of genes from supplementary tables. Genes are given as human symbols even where the study used another organism, and not in the table's order.

Column: 1471-2407-8-392.nxml--Gene
Caption: AFP genes in liver tissues was analyzed by Pearson's correlation analysis in R (Table **2**)  Genewise correlation of SLIT-ROBO and AFP genes in liver tissuesROBO1ROBO2ROBO4SLIT1SLIT2SLIT3AFP
Genes (7): SLIT2 ROBO2 SLIT3 ROBO1 ROBO4 AFP SLIT1
